Gene lists read by software from the paper's tables and supplementary files (Rummagene). Names were converted to human gene symbols, whatever the organism studied; row order is not kept.

Genes (2237): A1CF, A2M, AADAC, AASS, ABCA8, ABCC2, ABCC3, ABCC4, ABCC9, ABCD3, ABCG2, ABCG5, ABCG8, ABHD17C, ABHD2, ABHD3, ABHD6, ABI2, ABI3BP, ABLIM1, ABR, ACBD5, ACE2, ACER2, ACKR3, ACKR4, ACO2, ACOX1, ACSF2, ACSS1, ACSS2, ACTN1, ACTR3C, ACVR1C, ACY3, ADA, ADAM23, ADAM28, ADAMDEC1, ADAMTSL2, ADAMTSL3, ADCY3, ADCY5, ADGRA2, ADGRB3, ADGRG2, ADGRG6, ADGRG7, ADGRL2, ADGRL3, ADH1B, ADH1C, ADH4, ADH6, ADH7, ADIRF, ADRB2, ADSS1, ADTRP, AFAP1L2, AGFG2, AGMAT, AGO3, AGPAT4, AGR2, AGR3, AHNAK, AK4, AKAP19, AKR1B10, AKR1B15, AKR1C1, AKR1C2, AKR1C3, AKR7A3, AKR7L, AKT3, ALAD, ALB, ALDH1A1, ALDH1A2, ALDH1A3, ALDH3A1, ALDH3A2, ALDH3B1, ALDH5A1, ALDH6A1, ALDOB, ALPI, AMIGO2, AMN, AMOTL1, AMPD1, AMPD3, AMPH, ANAPC10, ANG, ANGPTL3, ANK2, ANK3, ANKRD22, ANKRD29, ANKRD35, ANKRD44, ANKS1A, ANKS4B, ANO1, ANO5, ANP32E, ANPEP, ANTXR2, ANXA10, ANXA13, ANXA2, ANXA3, ANXA4, ANXA6, AOC1, AP1G2, AP1M1, AP1M2, AP2B1, AP2M1, AP2S1, AP3M2, APBB2, APLP2, APOA1, APOA4, APOB, APOBEC1, APOC2, APOC3, APOD, APOL1, APOL4, APP, AQP10, AQP11, AQP3, AQP4, AQP5, ARAP2, AREG, ARHGAP15, ARHGAP18, ARHGAP21, ARHGAP22, ARHGAP32, ARHGAP42, ARHGEF16, ARHGEF17, ARHGEF28, ARL14, ARL4A, ARL6, ARL9, ARMC9, ARMCX1, ARMCX2, ARMCX6, ARPC1B, ARRB2, ARRDC4, ARSD, ARX, ASAH2B, ASAP1, ASB11, ASPA, ASPHD1, ASS1, ASTN1, ATAD2, ATF3, ATL1, ATP10D, ATP2A3, ATP4A, ATP4B, ATP5MC1, ATP8B1, AUH, AXDND1, AZGP1, B3GALNT1, B3GNT3, B3GNT5, B3GNT6, B3GNT7, B3GNT9, B4GALT6, BACE2, BAG2, BAIAP2L1, BAIAP2L2, BANK1, BARD1, BARX1, BASP1, BATF2, BAZ2B, BBS10, BBS4, BBX, BCAP29, BCAR3, BCAS1, BCHE, BCL11B, BCL2, BCL2L14, BCL2L15, BCO1, BDH1, BEND5, BEX1, BEX3, BEX4, BEX5, BHMT2, BICD1, BICDL2, BIK, BIRC3, BLM, BLNK, BLTP1, BLVRA, BLVRB, BMAL2, BMERB1, BMP2K, BMPR1A, BMPR2, BNC2, BNIP5, BPGM, BPIFB1, BRD8, BRI3BP, BSPRY, BST2, BTN3A3, BTNL3, BTNL8, BUB1B, C11orf86, C12orf75, C16orf89, C17orf78, C19orf33, C1GALT1, C1QL1, C1QTNF2, C1QTNF7, C1R, C1RL, C1S, C1orf115, C1orf116, C1orf210, C1orf216, C1orf54, C2CD4B, C2orf72, C7, C9orf152, CA11, CA12, CA13, CA2, CA4, CA9, CABCOCO1, CABYR, CACNA1H, CALD1, CALU, CAMK1, CAMK1D, CAMSAP2, CAMSAP3, CAND2, CAP2, CAPG, CAPN13, CAPN8, CAPN9, CASD1, CASP1, CASP12, CASP6, CASP7, CAT, CAVIN1, CAVIN2, CAVIN3, CBLC, CBR1, CBX1, CBX5, CBX6, CC2D2A, CCDC181, CCDC3, CCDC68, CCDC8, CCDC80, CCDC88A, CCDC88C, CCKBR, CCL11, CCL15, CCL20, CCL25, CCL28, CCL5, CCND2, CCNE1, CCRL2, CD14, CD24, CD2AP, CD34, CD36, CD3D, CD40, CD44, CD79A, CD81, CD82, CD83, CD8A, CDC42EP2, CDC50A, CDCP1, CDH1, CDH11, CDH17, CDH2, CDHR2, CDHR5, CDK20, CDK2AP1, CDK5R1, CDK6, CDKN2B, CDKN2C, CDO1, CDS1, CEACAM5, CEACAM6, CEBPA, CEMIP2, CENPV, CEP126, CEP15, CEP170, CERS5, CETN2, CETN3, CFAP300, CFD, CFH, CFL2, CFTR, CGN, CHAC2, CHD3, CHGA, CHIA, CHIC1, CHKA, CHLSN, CHMP4C, CHN1, CHODL, CHP1, CHP2, CHST11, CHST14, CHST15, CHST2, CHST5, CIAO2A, CIBAR1, CIDEB, CIDEC, CISH, CIT, CITED2, CKAP2, CKB, CKM, CKMT2, CLC, CLCA1, CLDN15, CLDN18, CLDN23, CLDN3, CLDN4, CLDN7, CLEC11A, CLGN, CLIC2, CLIC3, CLIC4, CLIC6, CLIP3, CLMN, CLMP, CLN5, CLRN3, CLUL1, CMTM3, CMTM4, CMTM8, CMYA5, CNKSR1, CNKSR3, CNPY4, CNRIP1, CNTD1, CNTN1, CNTNAP4, COBLL1, COL13A1, COL16A1, COL17A1, COL1A2, COL2A1, COL3A1, COL4A3, COL4A5, COL4A6, COL5A2, COL6A1, COL6A5, COL8A1, COLEC11, COMTD1, COPG2, COPS8, COPZ2, COQ8A, CORO2A, COTL1, COX5A, COX7A1, COXFA4L3, CPA2, CPA3, CPB1, CPD, CPE, CPEB1, CPED1, CPNE8, CPQ, CPS1, CPT1C, CPTP, CPVL, CPXM2, CRB3, CREB3L3, CREM, CRIP1, CRISPLD1, CRLS1, CRMP1, CSGALNACT2, CSPG4, CSRP2, CSTA, CSTF3, CTDSPL, CTH, CTNNB1, CTSC, CTSE, CTSG, CTSH, CTSK, CTSL, CTSO, CTTNBP2, CUL5, CUX2, CWH43, CXADR, CXCL10, CXCL14, CXCL17, CXCL8, CXCR6, CXXC5, CYB561, CYB5A, CYP2C18, CYP2C19, CYP2C8, CYP2C9, CYP2J2, CYP2S1, CYP39A1, CYP3A4, CYP3A5, CYP4F12, CYP4F2, CYP4F3, CYP4X1, CYRIA, CYS1, CYSLTR1, CYSTM1, CYTIP, DAAM1, DAB2IP, DACH1, DACT1, DAPK2, DBN1, DCAKD, DCN, DCXR, DDAH1, DDC, DDHD1, DDR2, DDX24, DEFA5, DEFA6, DEFB1, DEFB124, DEGS2, DENND2D, DENND5A, DEPTOR, DES, DGKD, DGKH, DHCR24, DHRS11, DHRS7, DHX57, DIMT1, DIO2, DIRAS3, DKK2, DKK4, DLC1, DMBT1, DMRTA1, DNAAF9, DNAJB5, DNAJB6, DNAJC12, DNAJC22, DNASE1, DNER, DNLZ, DNM1L, DNMBP, DOCK3, DOCK5, DOCK6, DOCK9, DOK6, DPEP1, DPP10, DPT, DPY19L2, DPY19L4, DPYSL2, DQX1, DRC11, DSC2, DSG2, DSP, DUOX1, DUOX2, DUSP1, DUSP4, DUSP6, DYNC1I1, DYNC2H1, DYNC2LI1, DYRK3, DZIP1, DZIP3, E2F3, E2F6, EBP, ECHDC3, ECRG4, EDA2R, EDN1, EDNRB, EEF1AKMT1, EFCAB7, EFEMP2, EFHD2, EFNA1, EFNA5, EFR3A, EGFLAM, EGLN3, EHBP1L1, EHF, EHHADH, EID1, EID2B, EID3, EIF2AK3, ELAPOR1, ELF3, ELF4, ELK3, ELL2, ELL3, ELMO3, ELOVL2, ELOVL5, ELOVL7, EMCN, EMILIN1, EMP3, ENDOG, ENOX1, ENPP5, ENPP7, ENTPD1, ENTPD5, ENTREP1, EPAS1, EPB41L2, EPB41L4B, EPCAM, EPCIP, EPHA1, EPHA3, EPHA4, EPHA7, EPN3, EPPK1, EPS8, EPS8L1, EPS8L2, EPS8L3, ERBB3, ERICH4, ERICH5, ERLIN1, ERLN, ERMP1, ERN2, ERO1B, ERRFI1, ESRP1, ESRP2, ESRRA, ESRRG, ESYT2, ETFDH, ETNK1, ETNPPL, ETV1, ETV5, EVA1B, EXOSC6, EXTL2, EYA4, F11R, F2R, F2RL1, F2RL2, F3, FA2H, FABP1, FABP2, FABP3, FABP5, FADS1, FADS2, FAM107B, FAM131A, FAM13B, FAM171B, FAM177B, FAM184A, FAM20A, FAM228B, FAM229B, FAM241A, FAM3B, FAM3C, FAM3D, FAM43A, FAM81B, FAM89A, FANCL, FAP, FAS, FAT1, FAT3, FBN1, FBN2, FBP1, FBP2, FBXL13, FBXL2, FBXO32, FCGBP, FCGR3A, FDX1, FER, FERMT2, FGA, FGB, FGD5, FGF14, FGF2, FGFR1, FGFR3, FGG, FGL2, FHDC1, FHL1, FHL2, FJX1, FKBP10, FKBP14, FKBP1B, FKBP7, FLNA, FLNB, FLNC, FLRT3, FLVCR1, FMNL2, FMO4, FMO5, FN1, FNBP1, FNBP1L, FOLR1, FOS, FOSL2, FOXA1, FOXA2, FOXA3, FOXC1, FOXF1, FOXP1, FOXP2, FOXQ1, FRAS1, FRAT2, FREM1, FREM2, FRK, FRZB, FSTL1, FSTL5, FUT1, FUT2, FUT9, FXYD1, FXYD3, FZD8, GABRP, GADD45A, GADD45G, GAL3ST1, GALC, GALE, GALNT12, GALNT2, GALNT3, GALNT5, GALNT6, GALR2, GASK1B, GATA4, GATA5, GATA6, GATM, GBA3, GBP4, GC, GCHFR, GCNT1, GCNT2, GCNT3, GDA, GDAP1, GDF10, GDF11, GDNF, GDPD2, GEM, GFOD1, GFRA1, GGT6, GHR, GHRL, GIP, GIPC2, GJA1, GJB1, GJD3, GKN1, GKN2, GLCCI1, GLCE, GLI3, GLIPR1, GLIS2, GLOD4, GLS, GLT8D2, GLUL, GMDS, GMNN, GNA12, GNAI2, GNAS, GNB4, GNG2, GNPDA2, GNPNAT1, GOLT1A, GOT1, GPA33, GPAT3, GPBAR1, GPD1, GPD2, GPER1, GPM6B, GPR155, GPR160, GPR171, GPR20, GPR22, GPR37, GPR52, GPR88, GPRASP1, GPRASP3, GPRC5A, GPRC5B, GPRC5C, GPT, GPT2, GPX2, GPX3, GPX7, GPX8, GRAMD1B, GRAMD1C, GRAMD2B, GRB14, GRB7, GREM1, GREM2, GRIP1, GRK5, GSAP, GSDMB, GSDME, GSKIP, GSR, GSTA1, GSTA2, GTF2I, GUCA1C, GUCA2A, GUCA2B, GUCY1A1, GUCY1B1, GUCY2C, GUK1, GULP1, GYG1, GYPC, HABP4, HACD2, HAND1, HAND2, HAPLN4, HBB, HBEGF, HDAC9, HDC, HDGFL3, HDHD3, HEPACAM2, HGD, HHLA2, HIBCH, HIF3A, HIP1R, HK2, HKDC1, HMCN1, HMGCS2, HNF4G, HOMER2, HOOK1, HOOK2, HOXA11, HOXA4, HOXA5, HOXA7, HOXB2, HOXB3, HOXB4, HOXB6, HOXB7, HOXB8, HOXC6, HPCAL1, HPF1, HPGD, HPN, HS3ST1, HS6ST2, HSD11B1, HSD11B2, HSD17B2, HSPA12A, HSPA4L, HSPB1, HSPB6, HTATIP2, HTRA1, HTRA3, HYAL1, IBA57, ICA1, ID1, ID2, ID4, IDH1, IDH2, IDNK, IER3, IFFO1, IFI27, IFI27L1, IFI44L, IFI6, IFIT1, IFIT2, IFITM1, IFITM2, IFITM3, IFNLR1, IFT38, IFT57, IFT80, IFT88, IGDCC3, IGDCC4, IGF1R, IGF2BP2, IGFBP2, IGFBP6, IGH, IGSF10, IGSF9, IKBIP, IKZF4, IL10RB, IL12A, IL13RA2, IL17D, IL17RB, IL18, IL1R2, IL1RN, IL20RA, IL33, IL6ST, IL7R, IMPA2, INHBA, INKA1, INMT, INPP1, INPP5A, INPPL1, INSM1, INTU, IRAG1, IRF6, IRS2, IRX2, IRX3, IRX5, ISG20, ISL2, ISLR, ISYNA1, ITGA10, ITGA4, ITGA6, ITGA8, ITGB4, ITIH5, ITLN1, ITLN2, ITM2C, ITPKA, ITPR1, ITPR3, IVNS1ABP, JAG1, JAKMIP2, JAM2, JAM3, JAZF1, JCHAIN, JPT1, JUN, KANK2, KAT2B, KATNAL1, KBTBD6, KCND2, KCNE2, KCNE3, KCNE4, KCNH2, KCNIP4, KCNJ13, KCNJ15, KCNJ16, KCNJ2, KCNJ8, KCNK1, KCNK3, KCNK5, KCNN3, KCNN4, KCNQ1, KCNS3, KCNT2, KCTD10, KCTD12, KDF1, KHDRBS3, KHK, KIAA1586, KIDINS220, KIF26A, KIF3A, KIFAP3, KIRREL2, KIT, KL, KLF15, KLF4, KLF5, KLF6, KLHDC7A, KLHDC8B, KLHL15, KLHL42, KLHL5, KLHL7, KLK1, KLK11, KLKB1, KLRB1, KRT18, KRT19, KRT20, KRT8, KRTCAP3, LAD1, LAMA1, LAMA3, LAMB1, LAMB2, LAMB3, LAP3, LARP7, LATS2, LBH, LCN2, LCT, LDB2, LDHD, LDOC1, LEAP2, LEFTY2, LEPR, LGALS1, LGALS2, LGALS3, LGALS4, LGI2, LGR4, LHFPL6, LIFR, LIMCH1, LIPF, LIPH, LIX1L, LLGL2, LMO2, LNX1, LNX2, LOXL1, LOXL2, LPAR2, LPAR4, LPCAT1, LPCAT2, LPCAT3, LPCAT4, LPIN1, LRCH1, LRCH2, LRFN5, LRG1, LRP12, LRP1B, LRRC1, LRRC19, LRRC31, LRRC34, LRRC3B, LRRC49, LRRC4B, LRRC4C, LRRC66, LRRC75A, LRRC8B, LRRK2, LRRN4CL, LSR, LTBP1, LTBP3, LTF, LTK, LTV1, LUM, LURAP1L, LY6E, LY6H, LY75, LYPD5, LYPD6B, LYSET, LYZ, LZTS2, MACC1, MACIR, MAGED1, MAGED2, MAGEE1, MAGEH1, MAGEL2, MAGI1, MAGI2, MAL, MAL2, MALL, MAML2, MAN1A1, MAN2A1, MANBA, MAOA, MAOB, MAP1A, MAP1B, MAP3K12, MAP3K20, MAP3K5, MAP4K4, MAP6, MAP7, MAP7D2, MAP7D3, MAP9, MAPK10, MAPK13, MARCKSL1, MARVELD2, MARVELD3, MATCAP2, MATN2, MC4R, MCF2, MCU, MCUB, MDFI, MDFIC, MEA1, MECOM, MEF2A, MEF2C, MEIS1, MEIS2, MEP1A, MEP1B, METTL24, MFAP4, MFAP5, MGAM, MGAT4B, MGLL, MGST1, MGST2, MIA2, MICALL1, MICALL2, MISP, MLLT11, MLN, MLPH, MMD, MME, MMP12, MMP2, MMRN1, MNX1, MOXD1, MPC1, MPDZ, MPP7, MPPED2, MPRIP, MPST, MPZL2, MR1, MRAP2, MREG, MRFAP1, MS4A10, MS4A2, MS4A8, MSANTD4, MSC, MSH6, MSI2, MSMB, MSN, MSRB3, MT1E, MT1F, MT1G, MT1H, MT1M, MT1X, MT2A, MTCL3, MTFP1, MTHFD1L, MTMR11, MTTP, MTUS1, MUC1, MUC13, MUC17, MUC6, MUCL3, MX1, MXD1, MXRA7, MXRA8, MYBL1, MYBPC2, MYC, MYEF2, MYH10, MYH11, MYH14, MYL6B, MYO10, MYO1A, MYO1B, MYO1E, MYO5B, MYO5C, MYOC, MYOF, MYRF, MYRFL, MYRIP, MYZAP, MZB1, N4BP2L1, NAB2, NANS, NAP1L1, NAP1L2, NAP1L3, NAP1L5, NAPRT, NAT14, NAT2, NAV1, NBEA, NBEAL2, NBN, NCALD, NCMAP, NDFIP2, NDN, NDRG1, NDST4, NDUFAF3, NECTIN3, NEDD4, NEDD4L, NEDD9, NEK6, NELL1, NES, NEURL1B, NEUROD1, NEXMIF, NEXN, NFASC, NFAT5, NFE2L3, NFIA, NGEF, NHERF1, NHERF4, NHSL1, NHSL3, NICOL1, NINL, NIPAL1, NIPSNAP3B, NISCH, NKIRAS1, NKX3-2, NKX6-2, NLGN1, NLN, NMBR, NME3, NME4, NME5, NME7, NMRK1, NNMT, NOSTRIN, NPFFR2, NPHP1, NPIPB6, NPPC, NPR2, NPR3, NQO1, NR0B2, NR1I2, NR2F1, NR4A2, NRBP1, NRCAM, NREP, NRG2, NRG4, NRK, NRP1, NTF3, NTN1, NTN4, NTS, NUDT10, NUDT6, NUPR1, NUPR2, NYNRIN, OASL, OAZ2, OBSCN, OCIAD2, OCLN, ODAM, ODC1, OGFOD1, OGN, OLFM4, OLFML2B, OLFML3, ONECUT2, OPLAH, OPN3, OR4N2, ORAI1, ORM1, ORM2, OSGIN2, OSR1, OTC, OTOP3, OVOL2, P2RY14, P3H1, P3H3, PABPC4, PABPC4L, PACRG, PAF1, PAIP2, PAIP2B, PALD1, PALM3, PAM, PANK1, PAPSS2, PAQR5, PARD6B, PARP9, PATJ, PBLD, PBX3, PCDH1, PCDH10, PCDH17, PCDH7, PCDHB10, PCDHB14, PCDHB16, PCDHB2, PCDHB5, PCDHB6, PCK1, PCK2, PCYOX1, PDCD4, PDE10A, PDE1A, PDE2A, PDE3A, PDE3B, PDE5A, PDE9A, PDIA2, PDIA5, PDILT, PDK4, PDLIM1, PDLIM3, PDLIM4, PDPN, PDZD2, PDZK1IP1, PDZRN3, PDZRN4, PEA15, PEAR1, PEBP4, PEG10, PEG3, PELI2, PELO, PENK, PERP, PEX11A, PEX7, PFDN2, PFKM, PFN2, PGAP4, PGC, PGCKA1, PGS1, PHACTR2, PHF19, PHGR1, PHLDA1, PHLDA3, PHPT1, PHTF2, PHYH, PI4K2B, PID1, PIGR, PIK3C2B, PIK3C2G, PIK3CG, PIK3R1, PIM1, PIM3, PIP4K2A, PIP4P2, PIP5K1B, PITX1, PITX2, PIWIL2, PJA2, PKD1, PKD2, PKDCC, PKIB, PKIG, PKP2, PKP3, PLA2G10, PLA2G12B, PLA2G1B, PLA2G2A, PLA2G4A, PLAAT2, PLAC8, PLAGL1, PLAT, PLCE1, PLCH1, PLCXD3, PLD1, PLD3, PLEK2, PLEKHA4, PLEKHA6, PLEKHA7, PLEKHG3, PLEKHH1, PLEKHH2, PLEKHJ1, PLGRKT, PLIN2, PLIN5, PLLP, PLN, PLPP2, PLPP5, PLS1, PLSCR1, PLSCR4, PLXDC1, PLXNB1, PMAIP1, PNLIPRP2, PNMA1, PNMA2, PNMA8A, PNO1, PNP, PODN, POF1B, POGLUT2, POLB, POPDC3, POU2AF1, POU2AF2, POU2AF3, POU5F1, PPARG, PPARGC1A, PPFIBP2, PPIF, PPIL1, PPM1H, PPP1R12A, PPP1R14D, PPP1R16A, PPP1R1B, PPP1R26, PPP1R36, PPP1R3B, PPP1R9A, PRAF2, PRAG1, PRDM16, PRDM5, PRELID2, PRICKLE1, PRKAR1A, PRKAR2B, PRKCD, PRKCQ, PRKD1, PRKG1, PRLR, PROCR, PROM1, PROS1, PROSER2, PRPS2, PRR15, PRR15L, PRR16, PRRG2, PRRT2, PRSS16, PRSS3, PRSS8, PRTG, PRXL2A, PSAPL1, PSCA, PSD, PSD4, PSMC5, PTCD2, PTER, PTF1A, PTGDS, PTGER2, PTGER4, PTGIS, PTGR1, PTP4A3, PTPN12, PTPN13, PTPN3, PTPRA, PTPRD, PTPRF, PTPRG, PTPRH, PTPRR, PTPRZ1, PXDN, PXMP2, PYGL, QKI, RAB11FIP1, RAB11FIP4, RAB15, RAB17, RAB20, RAB23, RAB25, RAB26, RAB27A, RAB27B, RAB28, RAB31, RAB3IP, RAB6B, RABGAP1L, RABIF, RAP1GAP, RASEF, RASSF2, RASSF6, RASSF7, RBFOX2, RBM47, RBMS1, RBMS3, RBP2, RBPMS, RCAN2, RCBTB1, RCN2, RDH12, RDX, REC8, RECK, REG1A, REG1B, REG3A, REG4, REM1, REP15, REPS2, RETREG1, RFLNB, RFX6, RGCC, RGL1, RGN, RGS1, RGS13, RGS2, RGS4, RGS5, RGS7BP, RHBDL2, RHEX, RHOH, RHOQ, RHOU, RHPN2, RIC3, RIPK3, RIPK4, RNASE1, RNASE4, RNASET2, RND1, RND3, RNF125, RNF128, RNF146, RNF150, RNF186, RNF24, RO60, ROBO1, ROBO2, ROCK2, ROR2, RORC, RPP25, RRAGA, RRAGD, RRAS2, RSAD2, RTL5, RTL8B, RTL8C, RTN4, RTTN, RUNX1T1, S100A10, S100A14, S100A16, S100A6, S100G, S100P, S1PR3, SACK1B, SACK1E, SACK1F, SACK1H, SACS, SAMD11, SAMD13, SAMD5, SBSPON, SCG5, SCGB2A1, SCGN, SCIN, SCNN1A, SCNN1B, SCNN1G, SCRG1, SCTR, SDC1, SDC2, SDC3, SDC4, SDK1, SDR16C5, SEC16B, SEL1L3, SELENBP1, SELENOM, SELENOW, SEMA3A, SEMA3B, SEMA3C, SEMA6A, SERINC2, SERP2, SERPINA1, SERPINA4, SERPINA5, SERPINB1, SERPINE2, SERPINF1, SERPING1, SERPINH1, SERTAD4, SETBP1, SFN, SFRP1, SFRP5, SFT2D2, SGCB, SGCD, SGCE, SGK1, SGK2, SGPP2, SH2D3A, SH2D4A, SH3BGRL2, SH3GL3, SH3PXD2B, SH3RF2, SH3RF3, SH3YL1, SHC2, SHMT1, SHROOM3, SI, SIDT2, SIGLEC11, SINHCAF, SIPA1L2, SKA2, SKAP2, SKI, SLC13A2, SLC15A1, SLC16A1, SLC16A10, SLC16A4, SLC16A7, SLC17A4, SLC18A2, SLC1A1, SLC22A23, SLC22A4, SLC24A3, SLC24A5, SLC25A15, SLC25A20, SLC25A27, SLC25A5, SLC26A11, SLC26A3, SLC26A9, SLC27A2, SLC27A6, SLC28A2, SLC2A12, SLC2A2, SLC35A3, SLC37A1, SLC37A4, SLC38A1, SLC38A11, SLC39A11, SLC39A5, SLC39A6, SLC41A2, SLC43A1, SLC44A2, SLC44A3, SLC44A4, SLC44A5, SLC45A3, SLC51B, SLC5A1, SLC5A5, SLC60A1, SLC67A1, SLC6A19, SLC6A20, SLC6A4, SLC7A11, SLC7A7, SLC7A9, SLC8A1, SLC9A2, SLC9A9, SLF1, SLIT2, SLITRK3, SLPI, SMAD5, SMAGP, SMARCA1, SMARCA2, SMARCA5, SMC4, SMCO4, SMIM10, SMIM24, SMIM3, SMIM5, SMO, SMPD3, SMPDL3A, SMPDL3B, SMTN, SMYD4, SNCA, SNCAIP, SNTB1, SNX10, SOBP, SOCS1, SOCS2, SOCS5, SOD3, SORBS1, SORBS2, SORD, SORL1, SOSTDC1, SOWAHA, SOWAHB, SOWAHC, SOX2, SOX21, SOX9, SPACA6, SPAG6, SPARC, SPARCL1, SPART, SPATA18, SPDEF, SPECC1, SPIN1, SPINK1, SPINK13, SPINT1, SPINT2, SPIRE1, SPOCK1, SPON2, SPP1, SPPL3, SPRED2, SPRY1, SPRY2, SPRY4, SPTAN1, SPTLC2, SPTLC3, SPTSSB, SRPX, SRPX2, SSBP2, SSPN, SST, SSTR1, ST14, ST6GALNAC1, ST6GALNAC2, STAP2, STARD10, STARD3NL, STARD9, STAT1, STIM2, STIMATE, STK17A, STK17B, STMN2, STMN3, STOM, STOX2, STX12, STX19, STX2, STX3, STXBP2, STXBP6, STYK1, SUB1, SULT1B1, SULT1C2, SULT1C4, SULT1E1, SULT2A1, SUSD2, SV2A, SVIL, SYBU, SYNC, SYNE2, SYNM, SYT1, SYT11, SYTL1, SYTL5, TACC1, TACSTD2, TAF9B, TAFA1, TAGLN, TAGLN2, TANC2, TBC1D12, TBC1D19, TBC1D2, TBC1D2B, TBCB, TBL1X, TBX5, TC2N, TCEA3, TCEAL1, TCEAL3, TCEAL4, TCEAL7, TCF21, TCF4, TCIM, TCN1, TCTN1, TDRP, TEAD2, TENT5A, TENT5C, TERF2IP, TFCP2L1, TFF1, TFF2, TFF3, TFR2, TGFB1, TGFB1I1, TGFBI, TGFBR3, THBS1, THBS2, THNSL2, THSD4, THSD7A, THUMPD1, THY1, TIGAR, TIMP1, TIMP2, TIMP3, TIPARP, TIPE1, TJP2, TJP3, TK1, TLCD4, TLE4, TLL1, TM4SF1, TM4SF20, TM4SF4, TM4SF5, TM6SF2, TMC4, TMC5, TMCC3, TMED6, TMEM117, TMEM125, TMEM132C, TMEM139, TMEM161B, TMEM163, TMEM17, TMEM171, TMEM181, TMEM185B, TMEM200C, TMEM204, TMEM229A, TMEM233, TMEM237, TMEM253, TMEM37, TMEM45A, TMEM45B, TMEM54, TMEM74B, TMEM86B, TMEM92, TMEM97, TMEM98, TMEM9B, TMOD1, TMPRSS15, TMPRSS2, TMPRSS4, TMSB15A, TMT1B, TMTC3, TNFAIP8, TNFRSF10C, TNFRSF17, TNFRSF19, TNFSF4, TNN, TNS2, TOLLIP, TOM1L1, TOX, TOX3, TP53BP1, TP53BP2, TPBG, TPD52, TPD52L1, TPGS2, TPST1, TPST2, TRAK1, TRAK2, TREH, TRERF1, TRIB2, TRIB3, TRIM2, TRIM22, TRIM23, TRIM31, TRIM45, TRIM50, TRIM6, TRIO, TRIP6, TRMT112, TRNP1, TRO, TRPC1, TRPC3, TRPS1, TRRAP, TSC22D4, TSHZ1, TSPAN1, TSPAN13, TSPAN15, TSPAN33, TSPAN5, TSPAN7, TSPAN8, TSPO, TSPYL5, TST, TSTD1, TTC1, TTC38, TTC7A, TTR, TUBA1A, TUBAL3, TUBE1, TUSC3, TWIST1, TWSG1, TXLNB, TXN, TYMS, TYRP1, UBE2E2, UBE2Q2, UBFD1, UBL3, UBLCP1, UBQLN2, UCHL1, UGT2A3, UGT2B15, UGT2B7, UGT8, UHRF1, UNC5CL, UPK1B, USH1C, USP11, USP13, USP3, USP43, USP53, VAMP8, VAV3, VCAM1, VCAN, VDAC1, VDR, VEGFA, VGLL4, VIL1, VILL, VIM, VLDLR, VNN1, VRK1, VSIG1, VSIG10, VSIG2, VSTM4, WASF1, WDR17, WDR35, WDR54, WFDC1, WIF1, WIPF1, WSB1, WWC1, WWC3, WWTR1, XBP1, XCL1, XDH, XK, XPNPEP2, XPR1, XYLT1, YAF2, YWHAQ, ZBTB20, ZC2HC1A, ZCCHC3, ZDBF2, ZDHHC13, ZDHHC17, ZDHHC2, ZDHHC23, ZEB1, ZFHX3, ZFHX4, ZFP1, ZFP36L2, ZFPM1, ZFPM2, ZFTA, ZG16, ZG16B, ZMAT3, ZNF135, ZNF154, ZNF165, ZNF208, ZNF25, ZNF385B, ZNF385D, ZNF404, ZNF423, ZNF428, ZNF436, ZNF449, ZNF462, ZNF512, ZNF518B, ZNF532, ZNF540, ZNF549, ZNF552, ZNF57, ZNF703, ZNF711, ZNRF2, ZSWIM5
Column: mmc4.xlsx-Table_S1B-GSE225819_DEGs

Genes (191): ABCC4, AFAP1L2, AGFG2, ALDH1A2, ALDH1A3, AMPD3, ANKRD44, ANKS1A, ANO1, ANP32E, ANXA3, AP2S1, AP3M2, APLP2, ARL6, ARMC9, ARMCX2, ATP2A3, BASP1, BCAP29, BCHE, BCL2, BMP2K, BTN3A3, C1QL1, C1QTNF7, CALU, CBX1, CBX5, CCDC8, CD34, CDH11, CETN2, CFH, CHN1, CIT, CLEC11A, CLGN, CLIC2, COL4A6, COL8A1, COPS8, CPT1C, CSTF3, CTDSPL, CTSC, CTSL, CUL5, DGKH, DIMT1, DPP10, DYNC1I1, DZIP3, EFR3A, EMILIN1, ENTPD1, EPHA4, FADS2, FBN2, FBXL2, FGF2, FGL2, FHL2, FKBP10, FKBP7, FOXF1, FOXP1, GBP4, GFOD1, GLS, GNB4, GNG2, GNPDA2, GPR20, GPX8, HSPA4L, IBA57, IFIT1, IFT80, IKBIP, IL6ST, INPP1, ISYNA1, ITGA4, ITM2C, JAM3, KANK2, KCTD12, KIF3A, KIT, LAP3, LARP7, LBH, LEFTY2, LOXL2, LPCAT2, LRP1B, LRRC4B, LTV1, LY6H, MAGED2, MAP1B, MLLT11, MOXD1, MSH6, MSI2, MTHFD1L, MTMR11, MYEF2, NAB2, NAT14, NBN, NES, NISCH, NKIRAS1, NME7, NPR3, NRK, NTN1, OBSCN, ORAI1, PAIP2, PALD1, PAM, PARP9, PCDH7, PDE10A, PDE1A, PDE3A, PDE5A, PENK, PFKM, PFN2, PHACTR2, PIK3CG, PITX1, PLA2G4A, PLAT, PLCE1, PLXDC1, PPIL1, PRKCQ, PRKG1, PROM1, PTP4A3, PTPRD, RAB28, RABGAP1L, RASSF2, RCN2, REM1, ROBO1, ROR2, SFRP1, SFT2D2, SIPA1L2, SLITRK3, SMARCA1, SMARCA5, SMYD4, SOWAHC, SPATA18, SPIRE1, SPON2, SPRY4, STARD3NL, STAT1, STIM2, SUB1, SV2A, TANC2, TDRP, THUMPD1, TIMP1, TK1, TMTC3, TNFAIP8, TPBG, TSC22D4, TSPYL5, TTC1, TUSC3, UBFD1, UBLCP1, UCHL1, VCAM1, VCAN, WDR54, WWC3, XPR1, ZDHHC17
Column: mmc4.xlsx-Table_S1C-Unnamed_1

Genes (281): AADAC, ABCC3, ABHD6, ABLIM1, ACE2, ACSS1, ACSS2, ADH1B, ADH1C, ADIRF, AGMAT, AGR2, AGR3, AHNAK, AKR1B10, AKR1C3, AKR7A3, ALDH1A1, ALDH3A1, ALDH3A2, ALDH5A1, ALDH6A1, ALDOB, ANPEP, ANXA2, AOC1, AP1M2, ARHGEF16, ARRB2, ARSD, ATP8B1, B3GNT3, BACE2, BAIAP2L1, BAIAP2L2, BCAS1, BCL2L15, C1orf116, CAMSAP3, CAPG, CAPN13, CAT, CD36, CD8A, CDH1, CDHR2, CDHR5, CENPV, CGN, CHP2, CKB, CKM, CKMT2, CLC, CLDN3, CLDN7, CLIC6, CLMN, COBLL1, COL6A5, CORO2A, COXFA4L3, CPA3, CRIP1, CTH, CTSE, CTSG, CTSH, CYB5A, CYP2S1, CYP3A4, CYP3A5, CYSTM1, DDAH1, DDC, DENND2D, DEPTOR, DES, DHRS11, DSC2, DSP, DUOX2, ECHDC3, ELMO3, ENTPD5, EPB41L4B, EPCAM, EPN3, EPPK1, EPS8L1, EPS8L2, EPS8L3, ESRP1, ETFDH, F11R, FABP1, FABP3, FAM3B, FAM3D, FBP1, FBP2, FCGBP, FLNB, FRZB, FUT2, GALE, GALNT12, GALNT3, GALNT5, GALNT6, GATA4, GATA6, GBA3, GCHFR, GDA, GHRL, GIPC2, GLUL, GMDS, GPD1, GPRC5A, GPT, GPT2, GPX2, GSDMB, GSTA2, HDHD3, HGD, HIP1R, HK2, HKDC1, HMGCS2, HOOK2, HSD11B2, HSD17B2, IDH2, IL18, IL1RN, IMPA2, IRF6, ISG20, ITGA6, ITGB4, ITIH5, ITLN1, ITPR3, KRT18, KRT19, KRT20, KRT8, LAD1, LAMA3, LAMB3, LCN2, LDHD, LGALS2, LGALS3, LGALS4, LLGL2, LPCAT4, LSR, LTF, LYZ, MAL2, MAN1A1, MAOA, MAOB, MAPK13, MARVELD2, MGAM, MISP, MLPH, MME, MPST, MTTP, MUC1, MUC13, MYH11, MYH14, MYO1A, MYO1E, MYO5B, MYO5C, NBEAL2, NDRG1, NGEF, NHSL3, OCIAD2, OCLN, OPLAH, OTC, PALM3, PCK1, PCK2, PDIA2, PDIA5, PDK4, PIGR, PKP2, PKP3, PLEKHA6, PLEKHA7, PLS1, POF1B, PPP1R1B, PRKCD, PTGR1, PTPRF, PTPRH, PXMP2, RAB11FIP1, RAB25, RAB27B, RAP1GAP, RBM47, REG1A, RIPK3, RNASET2, S100A10, S100A14, S100A16, S100A6, S100P, SACK1E, SACK1H, SCGN, SCIN, SDC1, SDC4, SELENBP1, SFN, SHMT1, SIDT2, SLC25A20, SLC39A5, SLC44A2, SLC5A1, SLC67A1, SMPD3, SMPDL3B, SNTB1, SORBS1, SORBS2, SORD, SPINK1, SPTLC2, ST14, ST6GALNAC1, STARD10, STK17B, STX3, STXBP2, SULT1B1, SULT1C2, SUSD2, SYTL1, TAGLN, TAGLN2, TC2N, TJP2, TJP3, TMC4, TMCC3, TMT1B, TPD52L1, TSPAN15, TSPAN8, TST, TTC38, UGT2A3, UGT2B7, UGT8, USH1C, VAMP8, VIL1, VNN1, VSIG1, VSIG2, XDH, XPNPEP2, ZG16
Column: mmc4.xlsx-Table_S1C-Unnamed_4

Paper: PMC11867541 (part 1 of 2)
